Gene lists read by software from the paper's tables and supplementary files (Rummagene). Names were converted to human gene symbols, whatever the organism studied; row order is not kept.

Genes (19): CCK, CCKBR, CNR1, GRHL3, HTR3B, HTR3C, HTR3D, HTR3E, NPY, NPY2R, NPY4R, NPY5R, OPRM1, SSTR2, SSTR3, SSTR4, SSTR5, VIP, VIPR2
Column: v1.xml-Table_3-Marker

Paper: PMC5646670
